Paper: PMC10203599
Source: Rummagene, which extracts columns of genes from supplementary tables. Genes are given as human symbols even where the study used another organism, and not in the table's order.

Column: fgene-14-1181592.nxml--Target_name
Caption: determined the prediction results. The top 10 targets for each drug are displayed in **Table 8**  Case studies for LM-DTIPDE4BPDE5APDE8BPDE4APDE11ACHRM1DRD2ADRA1DADRA1AHRH1CACNA1HKCNA5KCNK5KCNB2KCNN4RARBRORBRORCNR0B1RORACYP2C19CYP2B6CYP1A1CYP1A2CYP2D6CYP3A5CYP2C8CYP2C9
Genes (27): ABCB1, ABCG2, ADRA1B, ADRA2A, ADRA2B, CACNA1C, CACNA1G, CYP1A2, CYP2C9, CYP2D6, CYP3A4, CYP3A5, DRD3, HTR2A, KCNA2, KCNA3, KCNA7, PDE1A, PDE1C, PDE7A, PDE7B, PDE8A, RARA, RARG, RXRA, RXRB, RXRG

Column: fgene-14-1181592.nxml--Target_name_1
Genes (28): ADRA1A, ADRA1D, CACNA1H, CHRM1, CYP1A1, CYP1A2, CYP2B6, CYP2C19, CYP2C8, CYP2C9, CYP2D6, CYP3A5, DRD2, HRH1, KCNA5, KCNB2, KCNK5, KCNN4, NR0B1, PDE11A, PDE4A, PDE4B, PDE5A, PDE8B, RARB, RORA, RORB, RORC
